Source: Rummagene, which extracts columns of genes from supplementary tables. Genes are given as human symbols even where the study used another organism, and not in the table's order.

Genes (11): ABL1, ALK, BRAF, EGFR, ERBB2, KRAS, NRAS, PDGFRA, PIK3CA, PTEN, STK11
Column: v1.xml-Table_1-Test

Paper: PMC4160907
